Source: Rummagene, which extracts columns of genes from supplementary tables. Genes are given as human symbols even where the study used another organism, and not in the table's order.

Genes (419): CCDC183, SOHLH1, CACNA1B, PITPNM2, NANP, HIPK4, CFAP20, SERGEF, DYNLT3, DMXL2, PPP1R1A, MTFMT, DBP, YWHAB, EXOC6, BORCS8, DHX40, LPCAT4, GID8, COL13A1, DDX6, EXOSC2, STRN3, LPIN2, NRG1, UQCC1, SPC24, ZNF575, GPR107, TUBGCP5, RPGRIP1L, PKP2, TEDC2, ALOX15, FRAT2, CUX2, FBXL14, LRFN1, ACTN1, DUSP5, FGD1, TTC7B, PUS7L, GATD1, PGAP3, KCNK4, REM2, PNOC, UBXN6, ZWINT, SYT15, CHRNA3, NTRK3, ANKRD2, ZNF554, SLC6A15, PHLDB3, SCN3B, LRRC4, MACROD2, GEMIN7, BCAT1, SLC7A8, CLPTM1, NRBF2, NYNRIN, CSTF2, TMEM97, NDN, ZSWIM3, ERC1, SLC35E1, SLC37A1, ERICH1, ZNF519, KLK10, HROB, METTL2B, RPS6KA5, TUBB4B, TADA2A, SYTL2, PTPA, UNC119B, NXPH3, PLEKHA5, WDR45, USP51, M6PR, SLC38A1, LRRC10B, CTSF, LDOC1, FLCN, CHMP1B, GPR176, LRRC37A, ATXN7L3, SPMIP1, FAM86B1, HTR5A, TMEM250, PLPP6, SHANK2, MCPH1, GNPTAB, DDX24, BBC3, IPO7, AFG2B, SYBU, KCNV2, NT5DC3, MADD, DOK5, ACY3, EEF1A2, PPP1R9B, DUSP14, PRRT2, HSD17B12, KIAA0753, SHISAL1, TSPAN7, RAB6A, HAP1, C1QL3, TMEFF1, PBX3, CYP24A1, TMEM106C, ZNF618, CABP7, GALNT16, ALG8, ATP2B3, FASTKD4, NYAP1, DRG2, BLOC1S3, NCBP1, N4BP1, RNF157, VPS13A, FASN, PIP5K1C, CEND1, EFNB3, AP4S1, PDGFD, SPTBN4, MPZL3, PIGS, TVP23A, SYNJ1, TMEM186, AMER1, PNPO, ARID3C, MAP7D2, ZNF467, MEGF8, ALG1, LETMD1, NCAPG2, PAFAH1B3, PDCD7, PHF24, VRK1, CPNE7, ACBD4, NECAB3, KRAS, CPEB1, CHP1, ANKRD54, TMEM25, ELAVL2, ARHGAP28, CELF1, SMARCD3, RIOX1, VAT1L, MEAK7, SLC12A6, DLX5, ZMYND19, CORO7, TUBB4A, MPPED1, CHD3, RTL10, BCAP29, CCDC92, TIRAP, ZNF574, CIPC, RABGGTA, TUBG1, CSTF1, CCDC32, ZFAND5, CSDC2, HAPSTR1, NKPD1, UNC119, STOML1, PTPRE, SLC5A3, NLE1, SYNE4, ARHGAP36, TCF20, ZPR1, PIN1, RIC8A, ARMH3, WASHC2A, SPINT2, DNAJC5, SULT1A4, TIGAR, RFK, SLC25A25, ANKRD52, SCRT1, EPS8L2, SPMIP5, KCNH4, STMN3, MRPL10, TBCD, RAC3, SCN4B, ENDOV, OSGIN2, ZFAND1, INHBC, PRDM10, PDP1, MMP24OS, C19orf12, MRTFA, NIPSNAP3B, NSMF, SMIM10L2B, TMEM179, NRIP2, ST8SIA1, P2RX5, ESRRA, PRPF40B, U2AF1, DCUN1D2, SCARF2, FXYD7, NARS2, NMRK1, CDHR1, HNRNPA2B1, SART3, GAREM1, XRCC2, PNMA6F, FAIM2, WIZ, CSNK1D, DHPS, FAM161B, AQP3, DKC1, LMTK2, ZNF503, SPTY2D1, TUNAR, SAMD15, SULT1A1, RAB3D, STRN4, HACD1, POLRMT, PGP, NAPA, RAI2, NCS1, SBNO1, MBTPS2, CAPRIN1, MATK, DAGLA, RTN4R, SLC8A3, USP22, ECSIT, CARMIL2, L3MBTL1, RAP2A, CD99L2, SLC39A14, THUMPD1, ABHD12B, TOX3, KLHL13, TLE4, PEX26, NUDT10, TRMT6, HBE1, JKAMP, LTBP2, HACD3, POLE, ZNF33A, TMX3, ZSCAN18, CDT1, DCLK1, UBFD1, NEXMIF, GUCY1A2, ZNG1C, EARS2, STMN2, RAB27B, PKMYT1, RUNDC3A, LDHC, ATF7IP2, TBC1D24, GLS2, PRAG1, PUS7, GALR2, CDKN1B, MANSC1, ORC6, KIF21A, NECAB1, GSR, GSS, SAMM50, SHISA9, ASB16, CEP76, PACS1, VWA8, TMEM191B, MTHFD1, CELF2, DUSP3, JHY, PIP4P1, FHOD3, SLC7A1, HS3ST4, ARMCX3, GOT1, PSMD13, MAP4K2, LY6H, FLT3, SMARCA4, COL2A1, PSD, SYN3, DMWD, SPRN, G6PC3, SLC27A2, IPO4, GLB1L3, DACH1, ESCO1, DOC2B, NOLC1, ARHGAP32, TOP6BL, TMEM38A, BUB1B, HPS4, LIG4, SP6, SPNS2, TM2D3, CORO2B, ZNF610, CADM1, ZBTB7A, SKA1, WNT3, ERCC6L2, NR4A1, NXPH4, ATP2A2, FRMPD4, AMFR, HSP90B1, PBX4, SEL1L, BAIAP2L2, ANKRD27, RCN1, EIF3L, TIMM29, GNB5, GLE1, CBX8, ALG11, SRXN1, CA8, HOMER3, EPN1, ZNF14, CACNA1H, ZC2HC1A, KLC2, SNAPC3, HEATR3, WNK3
Column: elife-70779-fig8-data2.xlsx-Raw_enrichment_results-Unnamed_24
Caption: of the adjusted p-value of each term. See also Figure 8—source data 1 and **Figure 8—source data 2**  Enrichment results of the genes in the consensus module (colored ‘turquoise’)

Genes (418): EIF2S3B, CELF4, MFHAS1, RTN1, BORCS5, APLP2, UBE2D1, RBM20, TDRD12, SMIM10L2A, SH3GL2, MPP3, ZNF33B, ADCY1, SARM1, PRR15L, CALB1, RTF1, SLC39A9, PNPLA7, ZNF69, RBBP7, RNF157, TLE4, PDXK, XRCC1, ARCN1, PPP2R5B, ALDOC, PIP5K1B, DOK6, LDHC, FLRT3, ACTR3B, CCNA1, ANKRD42, HSP90B1, SNX10, RPRML, NAALAD2, NUTM2B, DISP2, BRMS1L, INHBE, TMEM145, PGM2L1, ARHGEF9, ELOVL3, PTGES2, FBXL14, ZSWIM9, ZFR2, PPP1R37, CATSPERZ, PPP1R3E, STMN2, DGCR6, GRK2, ST13, SLC30A4, SCARF2, RAE1, ESYT2, TBC1D24, AP2B1, GEMIN4, SLC25A22, COL2A1, SPTY2D1, SLC1A1, RTN4RL2, MARK4, UQCC1, CD274, MAP1LC3A, SLC26A4, TUBB8, RNPS1, KCNAB3, LRRC20, ITFG1, TECPR1, AMFR, SEH1L, CACNA1C, SPATA2L, ASAH2B, ZNF367, PARPBP, UPF2, MAP2K1, FMNL1, CATSPERG, GARIN1B, CLDN6, RASGRF1, TUNAR, FAM222B, RPS6KA5, CBLN1, PGAM5, CLTC, BLOC1S3, RAD23B, PRRT4, HDAC5, ATP6V0E2, CYP2E1, IGLON5, SPPL3, ZNF28, HACD1, CILP, DDX55, MAGEE2, GALNT16, DET1, PRAG1, NDUFAF6, GSKIP, GJD2, LDAF1, CDYL2, TPX2, TJP3, AHSA1, OCEL1, TMEM25, MAGIX, MORN4, SPTBN2, ZNF575, FKRP, FERRY3, PRKAR2B, HECTD4, TRO, ASB6, NFE2L1, IPO5, USP35, QTGAL, U2AF1, OSTF1, PDHX, COQ6, CAMSAP3, CACNA1B, XYLT2, BMAL2, PLPPR3, TOX2, NRG1, FBXL15, TSPAN9, TNPO2, FHIP1B, ACOT4, TBC1D16, KCNH4, SMARCA4, CLEC16A, CDH22, PKNOX2, NCS1, NSMF, MYPOP, GPC3, CEP170B, ATP6V0C, CBFA2T3, GABRQ, RABL6, ARPP19, PLPPR1, PTCHD1, SULT4A1, C9orf40, CDKL5, DNASE1L1, MRTFB, ZNF682, FAM171A2, CCDC92, TUBA8, KPTN, CKAP2, GMPR2, GAL, KCNT1, GPN3, CCAR2, GATD1, STAM, TUSC1, NPTX1, UBQLN1, ECSIT, NELL2, TCP11L1, SPATA7, EBF3, AR, TMX4, CRYGN, FEN1, HPS6, GLTPD2, ALKBH6, CHAF1B, PFKM, MPPE1, SPRYD4, TVP23A, FXYD6, SHFL, EIF3L, SLC7A4, TAC1, MATK, CLVS1, TM7SF3, UBFD1, NOL6, SNX16, SLC7A1, DRP2, KCNJ4, LYSMD2, TOM1, SEZ6L2, SLC2A13, NPIPB12, IRS2, DUSP14, ZNF57, PITPNB, CYTH2, SAFB, INO80C, CCDC88C, FIBCD1, ATP2B3, RAB40B, CYP1A1, ARMCX2, FAM234B, AURKA, DUSP26, SUPT16H, PRPSAP1, MBD2, NUMBL, CHRNA4, PTGES3, TFR2, SPAG4, MYBBP1A, AP3B2, TTLL12, MYO15A, DESI1, BABAM1, PTPN5, CTR9, CNKSR2, EN2, MPP1, LENG9, CASK, SYT15B, DUS1L, HMCN2, KIF12, LPCAT4, KITLG, WDR7, CYP26A1, FTO, RNF41, PTPRM, CSMD3, RBM23, SYT7, ABCD2, SCRT2, EPB41L3, AP4S1, PI4KA, KDM8, TOMM34, TRIM9, NUP50, KRTAP5-9, DNAJC5, EIF3C, NOS2, TSPAN18, PHLDB3, STXBP1, GABPB1, MED9, GALT, TXNRD1, KRT18, SAMD10, MZT1, SCN2B, PKP3, FAIM2, PDZD8, ALOX12B, MED6, CELF1, ATP6V0A1, PARD6A, EIF1AX, CYP46A1, METTL22, ALKBH8, CCSER2, ZDHHC22, BCL11B, NDN, CCNE1, DPAGT1, CSNK1D, ERVK3-1, ARHGDIG, GRIN2A, NUP93, NCAN, P4HA3, FGD1, GCHFR, B3GAT1, SNRPN, TMUB2, DNAJB5, PYCR3, ANAPC7, GLCE, RAB3D, TPSB2, ZNF512B, MPND, SIRT3, HEY1, CNIH2, NOP9, ITGA3, PRR19, NANS, SUGP2, RUNX1T1, DLGAP2, GRIA4, RALGPS1, PRKCB, KIFC2, KIAA0513, SELENOV, SOCS7, CHUK, PSMD3, ATOH7, C2CD5, CIPC, UBL3, AMIGO2, RUNDC3A, RRP12, GAS6, PDCD7, BUB1B, KIF5A, ARVCF, SEC16A, PMM2, ATP6AP2, SIPA1L3, PEG3, IDS, NUDT11, TNPO3, SLC5A3, SPTBN4, CSRNP2, PTGES3L, LRRC37A2, SLC35D4, RBM12, RTL6, DGKH, FZD3, GNAO1, LRFN3, FGF22, FAM86B2, OSBP2, PRDM10, DOK5, PRUNE2, CAMKK1, SPTAN1, NRXN2, ASIC1, SCN4B, PGRMC1, CDIP1, NOVA1, GINS3, NECAB1, HSPA8, ZNF653, CA11, LOC122526780, ZBTB25
Column: elife-70779-fig8-data2.xlsx-Raw_enrichment_results-Unnamed_25
Caption: of the adjusted p-value of each term. See also Figure 8—source data 1 and **Figure 8—source data 2**  Enrichment results of the genes in the consensus module (colored ‘turquoise’)

Genes (423): TMED3, SAMD14, CCDC92, HOMER2, RRAGA, EXOSC1, FLOT2, UNC119, DPF1, CACNA1F, ABHD8, ZNF584, PTDSS1, L1CAM, ALOXE3, FAM110A, NUMBL, SH2D3C, DAPK1, GFOD2, TMEM191B, RAB27B, FARSA, VMA12, RETREG3, C14orf132, PSMD13, PABIR1, ATP2A3, FOXH1, SLC38A1, TBC1D3L, FAM216A, GPN3, LOC102724594, GNA11, PTGES3L, ADAMTS8, NUP93, PRKCB, GPATCH1, REPS2, MAP3K9, CSTF1, SYCE1, SPTY2D1, ARL2BP, ABCA3, DIPK1B, POU6F1, CACNB2, CYP46A1, GGT7, PRMT5, YPEL4, MATK, UBL3, RPH3A, BRCC3, SCARB1, CBARP, SPRYD3, UBE2L5, CBLN2, BAIAP2, SLC25A16, AMFR, PPRC1, KBTBD11, CNTN1, SPAG4, SLC29A2, ELMOD1, SHH, ALDH1A2, C8orf48, MED21, CEND1, RAI1, DTX1, ENDOV, PLCB4, RAB2B, FASN, HPRT1, PHKB, CYTH2, UBE2Z, TOX3, SKAP2, ACOT9, BOLA2, STXBP6, DPP6, KLHL34, NFE2L1, PHOSPHO1, NECAB1, MINK1, SYNDIG1L, VPS51, SEC61A2, SPC24, STT3A, TOP6BL, BLOC1S3, DLG4, CAPN12, MEGF8, SYS1, XRRA1, GRAMD1B, GSE1, NDRG4, STAM, ANKLE2, PGAP6, NECAB3, TUBB8, C10orf95, MANSC1, GNPNAT1, SH3KBP1, MARS1, SULT4A1, COG5, TMEM184B, AP2A2, KLHL33, ZNF213, HES7, PTGES3, TOR1A, UBXN6, AMER1, EML1, PNPLA3, TEKT5, NMRK2, CORO2A, IGFBP1, HROB, ESRRA, POMT1, TRIM3, LCTL, BBIP1, PHF24, KLHL42, PFKM, TFAM, PALM, DDX6, PRR14L, PRRG3, CRHR1, RFK, MAPK8, RDH13, SLC68A1, MEIOC, PRMT8, SPOCK2, SENP8, MTMR9, IMPDH1, HAPLN4, VPS13A, SPIRE2, DLG2, COL27A1, LRRK2, RPRML, GGNBP2, STXBP1, PRIM1, ASB8, ARCN1, ATP6V0C, ATXN7L3, SCN4B, PJA1, G6PC3, DOC2A, CNKSR2, LRRC56, ARHGEF25, SLC35C1, AJM1, CRK, BCL11B, LHB, TGFBR3L, APLP2, SEPTIN5, MESP1, CACUL1, BAHD1, LRRC61, MGRN1, CILP, UBE2I, XRCC1, HMCN2, ASIC1, TDRD12, GTSE1, DYRK1B, ICAM5, RASD2, HSP90B1, TESMIN, FAM171A2, PGM2L1, ZMYND11, RASGRP2, RNMT, RMI2, CAMSAP1, SEPTIN6, SNCG, OLFM4, ABAT, PTPN5, ZDHHC13, NSDHL, ATRX, SLC39A9, STRIP2, MPP2, LONP1, CSTF3, GSG1L, TMEM191C, MAGED4B, PI4K2A, KBTBD4, TDRP, ZNF66, ENOX1, CENPN, RMC1, HEY1, SLC39A6, SNURF, COCH, TMEM63C, CAMKK2, PRDM12, SMARCD1, EXTL3, COL2A1, SLC38A6, LEO1, TANGO2, DUSP26, HACD3, FEN1, RNF121, ARHGEF7, CDCA5, SLC25A15, LPIN2, FJX1, CLIP3, SPATA2L, NPTX2, RANGAP1, PGAP4, CDIN1, ACTL6B, SLC9A6, PRSS3, MIEF2, KRAS, ZFR2, ZNF626, DYRK1A, UBR7, NARS2, CIBAR1, USP7, CERK, ZNF541, MPZL3, NOVA2, ZNF410, ITPKA, RUNDC3A, SLC9A7, KCNB1, DISP2, RUNDC1, CRYM, CACNA1C, ASNS, MEIS2, ARK2C, VAPB, TCERG1L, ZNF222, MTCL1, PRKAG2, UTP23, CDKN1B, PLAA, ELAVL3, IQSEC3, MSANTD4, NPAS1, ZNF610, LURAP1L, EPOP, BMS1, TCEA2, QTGAL, INTS5, ANGPTL6, WIPF2, PLPP6, HABP4, CBLN4, CWF19L1, IMPA1, DLD, CALM1, AFG3L2, FKBP4, ALKBH1, UNC5D, CHORDC1, USP51, NUTM2E, G6PD, MAZ, PIP4P2, DBP, ZMYND19, GJD2, MEI1, NEDD4L, GNAO1, ZNF623, MARK4, PARN, KPNB1, TTC36, ZNF512B, RBM12, ZG16B, KATNAL1, GSG1, ANKRD52, FRMD3, NUDT4, ALKBH6, EGLN2, ANKRD13D, RRP1B, KLHL22, FBXW9, GATD3, RBP4, CSTF2T, INSM1, STK24, CACNG3, UBE2O, ABITRAM, CASK, DOLK, ARMC6, FOXK2, NDUFA9, ZNF304, NPTXR, XBP1, ERCC2, PHF20, PPP1R3E, VCP, BIN3, ANKRD29, GLTPD2, ULK3, ZNF575, AKAP5, GGH, EIF4G2, VPS18, TMOD2, AMIGO2, HINFP, GPR68, DUT, CLEC16A, GLT8D2, CACNA1G, SLC22A17, RALYL, SNAP29, TEDC1, DNM1, NMRK1, BCAT1, TMEM200C, RABGGTA, ZNF69, ZNF468, KCNE2, SEC23A, CCDC136, ZNF441, MFHAS1, PTRH2, GDAP1L1, DNAJC5, KLF5, ECSIT, CNFN, PRDM10, VSIG10L, NUAK1
Column: elife-70779-fig8-data2.xlsx-Raw_enrichment_results-Unnamed_26
Caption: of the adjusted p-value of each term. See also Figure 8—source data 1 and **Figure 8—source data 2**  Enrichment results of the genes in the consensus module (colored ‘turquoise’)

Genes (420): FAM234B, RPUSD2, ZNF106, FAM156A, TMEM117, MMP24OS, LMBR1, ITPKA, FOXRED2, PPP1R12C, MPHOSPH8, NRXN2, LTBP2, TAF4B, APC2, DHRS13, CCDC188, AMFR, WNT8B, TCF25, SYTL2, ACOT8, CACNA1B, CNTN1, TBKBP1, ZNF174, SMARCD1, BCL2L10, SGCZ, POLR1G, DLG3, PTHLH, PPP2R2D, RNF20, AMIGO2, UNC13B, PLEKHD1, DHPS, FBXO33, SLC22A17, CASK, KCNA1, RAB12, TEX29, EGR3, ARL2BP, ITFG2, GOT2, MLLT1, EEF2, C11orf87, KREMEN1, RET, GPATCH1, EPB41L3, ERICH1, IKBKG, CARM1, RNF113A, RAB3D, KLHL34, GRIN2B, DACT3, GABRB3, SACK1G, FAM180B, WDR7, KLLN, POLD3, MAP2K5, GDPGP1, MINK1, ZKSCAN2, NAPB, PLPP7, PRRT2, SLC35G1, CCDC88C, DIP2C, HUS1, SPIN3, KANSL2, EGLN2, HSPH1, RIC8B, SPMIP1, ST6GALNAC6, DHRS11, TMEM186, BCAP29, GNAS, PPP1R3F, CA13, PKP3, APBA1, CAPN1, CREB3L3, CDC123, HDAC5, PTGR3, ZNF69, SEMA6B, MLLT3, UBE2Z, DDX54, FHOD3, FAM171A2, GPR176, HS3ST4, LMTK2, VRK1, VPS26B, SLC25A22, SCARB1, GID4, NELL1, MEIOC, ST8SIA5, BORCS5, APLP2, ZDHHC5, ZDHHC13, SYT12, NPTX1, ZNF132, RMI2, CDH24, EIF3A, SFTPD, COCH, PRDM12, SBK1, ERCC2, SREBF2, PDPK1, TMEM130, KATNAL1, SLC25A42, DDX21, BBC3, BEGAIN, RAE1, UBQLN1, SAMD10, BTBD1, BMAL2, AKAP11, ARHGEF17, TMSB15A, CELF5, PDP1, STRN3, COPS2, SH2D3C, KCNJ4, RAPGEF1, EPB41L1, IMPA1, MAP2K1, GPR107, ATP6V1G1, TLE4, TTC36, AARD, KBTBD3, OSTF1, YBX2, LOC102724594, CCND2, SEL1L, FKBP4, PHF20, FAM216A, RBM11, RIC8A, RSPO4, FUT1, LRP3, TMEM250, NHS, RTL6, B4GALNT1, BRI3BP, LMNTD2, PFKM, UNC5D, BHLHE22, FBXW5, NPTN, RTN2, LMO7, VSTM5, CACNG8, PITPNM1, CNFN, UBQLN2, CBX6, FANCA, GOLGA2, CYP2A6, HYLS1, SERP2, DBP, ASB8, NDEL1, SPPL2C, DKK1, SDR9C7, MUC6, ABCG4, ZNF575, LEO1, ZNF223, THAP11, ANKEF1, TXNRD1, CDK16, PIP4P1, PTPN5, TMUB2, NXPH3, VSTM2B, NOP9, SHOC2, CLIP3, SKIDA1, TTPAL, HNRNPL, SNAPC2, CA10, DNAJA1, KIF5A, ENTREP2, LIN7B, ZNF519, CA4, INTS5, MPZL3, ZNHIT2, AURKA, PNMA6F, PHOSPHO1, SMKR1, NOMO1, CDC6, IRGQ, IGFBP6, MMS19, ZMYND11, FAM161B, NUP93, HTR5A, RAD23A, ZSWIM9, POLR2C, DDX6, KPNB1, TLCD3B, UNKL, ANKRD42, VAT1, TMEM25, FAM219B, USP20, PRSS55, TNPO2, PRDM15, MICU1, CSNK1D, GLYR1, CKS2, ARVCF, UFSP1, GPR179, PHLDB3, ERCC6, CDH13, NAPG, SNN, TMOD1, PIP4K2B, PABIR2, TMEM106C, PRIM1, CEP76, HSD17B12, TM6SF2, SPRED1, ZNF780B, POLR3E, SCN3B, SLC68A1, UBE2R2, TM9SF2, DNAJB5, CNKSR2, CYP46A1, FLYWCH1, GABBR2, EVL, DGCR6, PLPPR3, VAMP2, TMEM191C, PHYHIPL, ZNF649, CSRNP2, CRY2, ELK1, METTL2B, LBHD1, TSPYL5, SLC33A2, PDXK, GABRQ, KCNN4, AVPI1, GSS, RNF34, GCNT1, PPTC7, DBF4B, PTCHD1, LAMB1, ANKRD29, RAB40B, RELCH, UNC79, PTPA, KLF5, DCAF4, SPTB, KRAS, RGS6, ZC4H2, RPS6KA6, DUSP4, TMEM245, ZBTB7A, ZNF512B, ACVR1B, TAX1BP1, FBXL14, BRF2, ZDHHC21, GGN, ZFAND1, TTC7B, PNPLA3, PIGS, NTN4, PTPRM, TM7SF3, NOLC1, BAHD1, PTGIS, NIPA2, ZNF28, TOX4, MAP4K2, CBX7, GDI1, GALNT18, TEKT5, RORA, KLHL35, NF1, C17orf107, TUBG1, GALNT11, RUNX1T1, UBE2G1, NPIPB12, DEPDC5, RAB11FIP3, DDA1, RBM12, ZNF653, G6PC3, MYOM2, UBE2L3, LDOC1, NPAS4, CS, PVALEF, UPK2, ALDOC, ARFIP2, CDKN3, RILP, LURAP1L, ZNF707, LCN15, XYLT2, ZNF430, OPCML, AIRE, RAB40A, N4BP1, ZNF134, FBXO3, NGB, MINAR1, DESI1, TBC1D22A, NRXN3, AP1G2, CCNF, ZNF382, RUNDC1, ACTR1A, CDC50B, FDX2, CHAF1B, NEIL2, IGHMBP2, FBXO31, YPEL1, MARK4, CYGB
Column: elife-70779-fig8-data2.xlsx-Raw_enrichment_results-Unnamed_27
Caption: of the adjusted p-value of each term. See also Figure 8—source data 1 and **Figure 8—source data 2**  Enrichment results of the genes in the consensus module (colored ‘turquoise’)

Genes (416): RHNO1, CCDC32, ZDHHC21, USP9Y, USP25, UBAP2, RABL6, B3GLCT, POMT1, DTWD1, MYO5A, GSG1, HS3ST2, KLHL42, AACS, NRCAM, CDH8, CAPRIN1, UBE2H, MARCHF9, YPEL1, PIP5K1C, ZNF774, RTN4R, SYNDIG1, TLL2, MOAP1, WWP1, EN2, MBTPS1, SRP54, ENOX1, TPCN2, ZBTB7A, LARP4B, SLC41A2, SLC26A4, ZNF468, SCARB1, JPH3, PPP2R1A, EPOP, SLX4, TMEM106C, UCHL3, UBE3C, SPNS2, ZNF575, CACNA1C, AP2A2, FAM117A, NELL2, RFPL2, PPP2R5B, RIOX1, FBXO27, ATP1A3, TEDC2, TMEM74B, THYN1, UBE2L5, FLOT2, SEPTIN3, ASB8, LRRC37B, B4GALT5, TECPR1, MAPK6, CTSA, GRIA3, AQP7, ZNF74, EID3, RITA1, SIM2, DIP2C, YIPF2, TCF20, KCTD17, RFK, ASH2L, MTDH, SYNDIG1L, SPIRE2, CBLN1, WDR88, SEZ6, HROB, RAB40C, RPP25, KREMEN2, NRSN2, NAB2, MAST1, OPA3, TUSC3, LBHD1, NR4A3, CAMTA2, ERCC2, ZMYM3, REM2, DLGAP4, DDX25, PUS7L, VAPB, PANX1, PIP5KL1, ARL2BP, TOLLIP, ESRRB, JOSD1, DLK1, MAP1S, R3HDM4, ANXA11, ARL17A, ZNF563, DHPS, ECSIT, KCNH2, AP4S1, RPA1, PRUNE2, USP47, EXT1, RASGRP2, MIEF2, TBKBP1, MAMDC2, RTN4RL2, PMM2, ZDHHC13, TAFA5, SOX1, ARHGAP20, ZC3H7A, DDX6, NDUFAF6, CYP2A7, TULP2, RHOV, B9D1, BCAS3, NUP50, POU6F1, MRM1, C19orf73, MYCBP2, FRRS1L, ZWINT, COMMD3, TMEM62, ZNF154, PSD, LSM14B, ADAMTS8, PTGES3, SIRT3, TUBB8, ADAM11, GSR, TMEM25, JPH4, ZNF235, PTPRM, BRI3BP, NLRP2, PTCHD1, KCTD1, SACK1H, PKNOX1, MEIOC, RUSC2, RASGRP1, SPOP, CFAP410, G6PD, NEFH, SLC7A8, TAMALIN, DIRAS2, CSTF1, ZFAND1, CA11, CARM1, FTSJ1, CBX7, RYR1, NCBP1, PLK5, ZNF219, ZFP91, ACHE, CYP46A1, ARNT2, SLC37A4, PKMYT1, RUNDC3A, TTC39B, ASB6, MAPK8IP1, RAB12, CHRDL2, HDX, EIF2S3, MMP24, LYLDT1, AASDHPPT, RPS6KA5, JAZF1, XRCC2, MEIS3, RAI2, CAMK1D, NSMCE3, SAMM50, CD276, MTCL1, USP2, NUDT21, GDPD5, EDC4, KLHL9, PFKM, MAZ, CACNA1G, MCU, KRT222, FAM86B1, BUB1B, GRK2, MRPL10, VAT1, FOXK2, CCDC91, SPAG4, CLCN7, C19orf12, JMJD6, NALCN, BEGAIN, FSCN2, GPR107, SAFB, OGDHL, CSRNP2, CAPN1, MPP3, ACY3, EPB41L1, SETBP1, CDK16, LRRC56, DKC1, NYNRIN, CTIF, DGCR2, ZNF41, CDIPT, TIGD3, ABCC1, GSG1L, KCNK15, NEURL4, H2AJ, TNFRSF11A, NUDT10, ST6GALNAC6, TTC8, FKBP11, DOK4, ZNF878, TNPO3, LRRC14, FRMD3, MED21, TPM1, CYP7B1, LTK, FOSB, RNF128, AFG3L2, RASGEF1A, PPP6R1, ME3, SEC16A, NCS1, PPP4R4, GRIN3A, MACROD2, SMURF1, MAPK1, TCEA2, GPI, ANKRD2, CSMD1, UPK2, RTL8B, GABRA5, AMER1, STAMBPL1, VCP, DPYSL4, ZBTB25, SAMD10, VWC2, MAN1B1, SNN, GARIN1B, FAM222B, SLC25A23, ACTR1A, TUBB3, GTPBP3, NBR1, AMDHD1, XRCC1, NELL1, CHGA, GPR173, DLGAP2, HK1, BAIAP2, TAC3, XK, GCH1, CIBAR1, TVP23A, PPTC7, KCTD4, LYPD5, BMAL2, AR, AP1G2, ZNF714, FLRT2, SKOR1, TTC9C, TTC39C, MDGA2, TBCD, FBXW9, ZNF382, GATD3, GPRASP1, ZNF875, KDM8, MAPK3, ESCO1, KCNG2, GRIN2D, IER2, SNX16, CUX2, VAMP1, TSPAN18, TIMM10B, ASTN2, ABTB3, NCAN, INPP5F, FSD1, ANO5, SYNGR1, KDM2B, SEMA4G, RHOBTB2, ADRA2A, SNRPN, ZFYVE27, AFF2, SLC8A3, ELAVL1, RAB6A, ASB16, CCDC6, SIAE, NSDHL, C17orf107, HAPSTR1, MTMR9, TMED8, STRN4, TRUB2, CDKN1B, RMI1, TSLIG3B, ZNF682, NEDD4L, ITFG2, RASSF7, TIGAR, MAP3K10, EIF3C, DDX3Y, HLF, CBX5, SFXN2, SETX, RAB15, DLG2, MYH10, COQ6, SEH1L, LCTL, FANCM, EXOSC2, NRIP1, PELI3, TM6SF1, VPS26B, PIP4K2C, LASP1, FGF9, NUP93
Column: elife-70779-fig8-data2.xlsx-Raw_enrichment_results-Unnamed_28
Caption: of the adjusted p-value of each term. See also Figure 8—source data 1 and **Figure 8—source data 2**  Enrichment results of the genes in the consensus module (colored ‘turquoise’)

Genes (418): PRMT5, SACS, SLC35G6, CDHR1, MCPH1, UBQLN1, STARD5, ZSCAN2, MED6, CUX2, NUP88, TTC9B, CDKL5, STK32C, ACAD8, FOXD4, PPP1R12C, RBM23, VPS39, PSMD13, SNX16, KBTBD11, THY1, ACBD4, SIK2, LILRB5, PARG, SAMD12, FAM86B2, ARL2BP, SYNDIG1L, ATXN7L3, PTDSS1, KISS1R, OTUB2, EPB41L4B, MAP6, STAR, ARK2C, FERRY3, DGKZ, ZNF570, STX17, HECTD4, SIRPA, HMCN2, MIEF1, GLB1L3, SIRAL2, CCDC86, CCNE1, TM9SF3, MAFG, AJM1, LAPTM4B, GUCY1A2, NUDT11, ASB8, MICU3, ZMYND11, ZNF317, SYNGR1, LARP4B, EML1, ITGA3, AQP3, SLC66A2, PANK1, DEDD2, TXNDC11, QTGAL, OPCML, FRY, TCEA2, ZNF233, RBM12, PIK3R2, MAPK8IP3, SLC38A1, SMARCA1, DNAJB6, TSC1, GPR68, PVALEF, PTGES2, C15orf61, MOAP1, ZC3HC1, DLGAP4, TP53RK, MAP1S, ANO5, SCAMP5, SLC37A4, VPS13A, ACTR3B, BEAN1, CHAC1, PRPS1, ADCY9, ZFYVE27, OBI1, ADAM11, GRM5, SNAPC3, LIN52, MAP3K14, WDR74, TSPAN9, KPNB1, PLXDC1, FAM241B, RALYL, RTL8C, ZNF239, EBP, MAP4K2, AACS, SNURF, BRCC3, SPTLC1, SPRING1, XRCC1, KLF9, PTF1A, RHOF, BAG4, LONP1, GOLGA7B, NF2, ZSWIM4, FLRT3, LTBP2, KCNJ6, TMEM132B, KLHL42, CCNDBP1, MYO5B, STOML1, TACC2, USP25, TMUB2, KAT7, MAST1, ELK1, CDH2, PDE1B, MMD, ZNF48, DLG3, SLC8A2, RRP7A, FKBP4, FKRP, TCF25, RTN2, DHPS, EFTUD2, GPR176, RHNO1, NDRG3, TBC1D24, PLBD2, MATK, LYPD5, LOC102724594, RCCD1, GCNT1, CLP1, ANKRD13D, KLHDC2, STXBP6, PNMA3, SLC2A11, ZC4H2, HEATR3, LRP3, GAL, NR4A1, UBE2D1, FAM117A, RAD51, USB1, ATG9B, DHRS13, SERP2, NCAM2, DPP3, PPM1F, GSG1L, FIGNL1, MPP2, TOR1A, KLF16, RBFA, PDXK, ANO1, CDK17, NAB2, NXPH4, CRB3, TRIB3, MAZ, PANX2, SFXN2, NAPG, LYSMD2, ENTREP2, EGR2, DCUN1D2, TTC9C, OSGIN2, PRIM1, PNPLA8, TP53I11, ZNF814, HNRNPL, ARF3, FAM171A2, NOMO3, PSMD11, ZNF208, RCVRN, CDKN2A, VAPA, WDR24, KANSL2, GNAS, ECD, DDX28, DUSP3, ZC3H12B, ZNF215, TTC39B, RAPGEF1, GRINA, TVP23B, EARS2, H4C16, FIBCD1, DCLRE1A, PDP1, MUC6, ARCN1, GAS7, DKK3, UPK1A, HSDL1, CLTCL1, METTL1, NRGN, DIPK1B, CHMP7, PRR15L, CDCA5, STRIP2, TMSB4Y, RPUSD2, SS18L1, CLDN6, ZNF626, WDHD1, CCDC184, RTN4RL1, TMEM117, SEZ6L2, ARHGEF25, SPAG4, HSPH1, PDXP, DLD, NPTX2, RNMT, ZNF610, DEF8, CCDC136, RAB40B, CALM1, SBK1, CDT1, GLCE, PTHLH, FGF14, POLR1G, FLOT2, ZNF521, GLT1D1, TSPYL2, TSPAN7, TIMM50, DPAGT1, OTUD7A, PDZD7, IRGQ, CERK, MCMDC2, INSM2, SEH1L, TMTC1, AKAP5, TRIM32, SLC35D4, PIP4K2B, FIGNL2, ARPP19, CDON, FANCF, C19orf73, PIANP, CD99L2, ZNF222, NBR1, GALC, SHH, USP7, NOPCHAP1, APMAP, TIMM29, AGTPBP1, NPTXR, UBXN8, RERG, GPHN, ZDHHC24, RAB12, EPS8L2, XRRA1, HYOU1, TNPO2, PACSIN2, SCYL1, JPH4, HAPLN4, RIMS4, PDHX, SAMD15, CLEC16A, NEIL2, WDR37, FBXW9, CFAP410, KATNB1, METTL2A, YIPF2, NONO, CCDC3, SLX9, POU6F1, SMC2, NCS1, GRIN2A, DISP2, AP1S1, CORO2A, ZNF69, MYBBP1A, KRT23, WIPF3, DOK4, MFSD11, GPRASP3, SIPA1L3, SLC22A17, RAE1, SCARF2, OPA3, BRSK1, GLE1, CAMTA2, LANCL3, OGFOD1, P4HA3, SIAH3, RELCH, PRDM4, DLK1, CARMIL3, GRIN1, HERC1, LIN7B, CDIPT, FTSJ1, PPFIA3, BRSK2, UBAP1, RUSC2, GNAZ, QPCTL, TESK1, FBXL15, LMNTD2, C14orf132, PIP5KL1, PNPO, NELL1, COL2A1, FMNL1, ACACA, IKBKG, GNB5, AS3MT, SLC25A45, MRTFB, CA10, PTCD1, SULT2B1, RNF112, NAALAD2, ATL1, GIT1, ZNF839, GPR83, SYN3, FARSA, TRMT2B, IRF2BPL, MPND, BCAS4
Column: elife-70779-fig8-data2.xlsx-Raw_enrichment_results-Unnamed_29
Caption: of the adjusted p-value of each term. See also Figure 8—source data 1 and **Figure 8—source data 2**  Enrichment results of the genes in the consensus module (colored ‘turquoise’)

Genes (411): CIC, PFKP, DUSP3, RSL1D1, MOB2, ZNF222, TSPYL5, PWWP2B, GLT1D1, FRAT1, C12orf75, DLGAP4, TNFRSF11A, WFDC2, CRTAC1, EBP, RPUSD4, EIF2S1, HDAC5, SH3GL2, VSTM2B, PARN, TLK2, MAPK8IP2, GOLGA2, ZDHHC24, APAF1, MAFG, RMC1, SHD, LRIT2, C10orf95, GRIN2A, ST8SIA2, HTR2A, PTPN3, YJEFN3, SULF2, AHSA1, NRBF2, TOMM40, BAG4, DDHD2, SEPTIN5, ESRRB, TBKBP1, SELENOV, EPN1, DBNDD1, USB1, RBFA, LAMB1, SLC4A8, ZC3H7A, KRTAP5-7, WDR37, DPF1, DUS1L, ZNHIT2, STAC2, NDFIP2, CACNB1, HEXIM1, MMP15, DGAT2, MICAL2, CAMSAP3, TOLLIP, ESCO1, SNN, FDXACB1, TRPM2, DAPK1, CACNA1I, TSPYL2, RAD51, RPAIN, KIF20B, KPTN, SBF1, ACVR1B, TMEM62, DDX6, AS3MT, RIMBP2, BRINP1, ATP2B3, SFXN3, CALM1, VAPB, SIAH3, DNAJC5, TMOD2, CCDC184, SENP3, UBXN6, FOSB, ARPP19, CARMIL3, SENP8, SLITRK5, AMIGO2, NHSL2, RMI1, SBK1, DCTN5, NIN, TNPO2, VPS33A, INVS, CYP1A1, SETX, TAFA5, THNSL1, NSMCE3, TSHZ3, CFAP119, ADAD2, INPP5J, LENG9, NPIPA7, ABCG4, RNF6, MPP3, VGF, SH3KBP1, DCAF11, SLC2A6, RNF208, BRMS1L, NCS1, FJX1, GSKIP, TLE4, TMEM132A, VPS26B, CA13, RHEBL1, FANCF, SSTR1, CAPRIN2, NDUFAF6, SPMIP1, AR, MAP2K4, NELL2, KATNB1, SESN3, TSPAN9, OCRL, USP51, MLLT1, EFNA2, CCNP, LRRN3, TK1, GATD1, PTMS, SLC35F4, SHANK2, NIPSNAP3B, ATP6V0C, RTL5, BCR, ZNF630, ZDHHC5, ABHD12B, MC1R, SPTB, DBP, SLC47A1, WDR74, CFAP410, BEX1, NF1, ST8SIA5, CIAPIN1, CIPC, CBX6, ASS1, DMWD, RTL1, WWP1, ZNF544, NOL6, RBBP9, ZNF430, CSNK1G2, LMBR1, DYNLT3, ACBD4, CALR, PTHLH, PALM3, PITPNM3, XKR9, ZNF559-ZNF177, VPS11, AFG3L2, SYT5, PPFIA3, MINK1, ERICH5, RSPH14, NRG1, TUB, FAHD1, DDRGK1, ALDH1A2, GLB1L3, PANX2, FBXO27, SNAPC3, NDRG3, EFNB2, WBP11, SLC17A7, PDK2, CHRNA7, TMEM35A, NOVA2, RNFT2, TOX3, COL13A1, ESRP2, PIK3R2, PRRT2, CBFA2T3, ACLY, CCN3, TOM1, KRABD4, CCDC91, NMT1, TTLL1, HRK, OPTN, CTSF, NUAK1, SMIM10L2B, GAREM1, RALBP1, GAS6, SMKR1, CHRM1, ENTPD6, KLHL22, SVIP, CALB1, ENTREP2, AGAP2, AREL1, FBXO22, RBM11, OPRL1, STRN3, TRAF3, TBCD, GRIK4, OTUB2, NPAS1, TESK1, DLC1, CA9, TMLHE, DKC1, SART3, DISP2, CHORDC1, PTPRO, ITGA3, APP, SULT1A1, PDE4C, GRK3, DDC, DNAJC9, PKP3, RUNDC3A, ADNP, GCHFR, FAM86B1, ZDHHC2, DHPS, WDR4, NXPH4, NOG, SNX32, PI4KA, TTC9, H2AJ, ZNF213, PPP4R4, PNMA3, ESYT1, NCAPG2, PROSER3, TPBGL, KRT8, TFAM, ELAVL2, FBXW9, FBXW5, SHC2, CACNB3, ENTPD4, KAT7, FBXL16, CENPP, ZNF528, HMCN2, DSN1, EDN3, SMURF1, LRRC37A, DIP2C, GABBR2, SPTAN1, RNMT, STT3A, PPP1CA, CDK5R1, PAK3, BRAP, SCRT2, ZSCAN29, MAP2K5, DPH1, PACSIN2, RAD51AP1, CORO7, CCDC88C, TOM1L1, CSNK1G1, MBD2, DPAGT1, PRR15L, GALR3, SYNDIG1L, KL, DPP6, AP4M1, WASHC2C, RTF1, UBE2Z, SCRN1, ZNF285, BICDL2, HYOU1, TTC7B, GPI, CDH24, SACK1G, GOLGA7B, ADARB1, ZFAND5, CPNE6, PARP11, ATRNL1, ATG13, KLHDC10, PRUNE2, PLEKHA1, AP1G2, MEIOC, SLC25A25, CDK5, PLPP7, RASSF7, INA, XRRA1, MGAT3, TEKT5, SEZ6L2, SLC9A7, PRDM11, GLB1L2, TAF4B, WDR25, GGN, SMARCA2, LPIN2, FARSA, CRHR1, SCYL1, ZNF592, OPA3, DTX1, MYOM2, SMARCA4, GSK3A, NAB2, PRAG1, DUSP14, KCTD13, TBC1D25, GIT1, ZWINT, ATP23, TMEM132C, CMTM1, MROH1, LCN15, ARID3C, MEX3B, CDCA5, ARHGAP44, R3HDM2, ITFG2, PFKM, ALKBH8
Column: elife-70779-fig8-data2.xlsx-Raw_enrichment_results-Unnamed_30
Caption: of the adjusted p-value of each term. See also Figure 8—source data 1 and **Figure 8—source data 2**  Enrichment results of the genes in the consensus module (colored ‘turquoise’)

Genes (411): ZNF180, CHAMP1, DDX54, LOC102724594, AIFM2, CEND1, RTL5, KLHL35, CSNK1D, ATP9A, POLR3B, SEC23A, SLC16A7, CNNM1, CFAP20, PLK5, RAB3A, ADNP2, MFHAS1, RSL1D1, CSMD1, ASB8, UBE2D1, NECAB1, NRCAM, PNCK, MYPOP, ZSCAN29, SLITRK5, CPA4, BTBD18, ZNF484, SEZ6L2, MEIOB, JPH4, SLC35C1, CCDC91, GPRIN2, PDCD2L, DCAF11, DUSP26, VSTM2B, PTGES2, SCAF1, CDIP1, TMEM132D, POP1, TRO, GLCE, NXPH3, MED31, R3HDM2, PTDSS1, GFRA1, PGS1, MADCAM1, ADAMTS5, WDR44, TAF4B, SLC25A23, CDH2, AGTPBP1, KRTAP5-7, C19orf12, NALF1, CRTAC1, TANC2, CHAC1, FRMD3, TMUB2, HTR5A, VPS11, C2CD2L, ESRRB, ECPAS, SEZ6L, GLB1L2, GNG2, USB1, ITGA3, LSM14B, PRDM12, CCSER2, CCND2, PFKP, C9orf40, ESYT2, TBC1D31, PRKCB, CD6, TUBGCP4, ZNF223, NR4A3, NDRG3, HNRNPL, PTPRS, SORL1, TXNDC11, HMCN2, PTCD1, DOCK4, NEU3, VLDLR, C17orf107, FBXW2, CNNM2, EFL1, VPS13A, SNX32, MPP2, SPINT2, TTLL1, MAB21L1, GP6, FBXL20, MOB2, NAPA, CHRNA7, ALKBH6, CS, LETM2, VPS51, B3GAT1, SCX, B9D1, RIC3, ADAMTSL2, NRSN2, MEAK7, DOC2B, VSTM5, GPR162, PPP1R9B, PNMA8B, ACTN1, SUCLA2, NBEA, ADAMTS13, HLF, FSD1, TMEFF1, LRRC37A2, PRMT1, SGSM2, DSN1, WWP1, CLPTM1, RAB3D, SLC9A7, PANX1, LGMN, PAFAH1B3, TOMM40, RABGGTA, HEXIM1, USP25, NEFM, PEG3, ACTR5, AGAP3, FXR2, LBHD2, ADAM11, SLC38A1, PFKM, KRTAP5-8, RAD23B, ZDHHC22, ADGRL1, GSPT1, GRIK4, TRIM9, CSTPP1, SVIP, INHBE, ANKRD27, PDPK1, SH3GL2, SLC68A1, CNKSR2, VAPA, USP22, SPC24, DDX3Y, LRRC37B, KCTD17, PCSK1N, VPS18, SSBP4, SPRY3, MPP3, DUSP8, GALT, CIC, INPP5A, FBXW9, ARVCF, C11orf68, LRFN1, SGSM1, MAPK3, MAP3K9, DENR, SLC25A17, POLR2C, ASS1, GRB10, PKNOX1, ZNF213, CDC25B, LRRC37A, TNPO3, CMTM4, RHNO1, CORO1C, MAPK6, SNAPC2, QPCTL, SHANK3, PARP6, NAT16, OXGR1, FAM171A2, UPK2, TRUB2, MYZAP, AKAIN1, PRSS3, CILP2, ALKBH1, MTDH, MPPED1, PLD3, FRAT2, ELMOD1, ZNF28, HS3ST3B1, CPNE7, ARMH4, SNAP29, CTSA, MAPRE2, HTR7, FBXL19, CNTN5, SLC17A7, SLC12A6, AP4S1, CBX7, SRPRA, CASK, SUMO3, ZNF229, RND1, BTBD2, TUBB3, LARP4B, GLB1L3, SEH1L, ANKRD54, CILP, FUT1, ENTPD6, VRK1, ATOH7, CEP76, NFE2L1, PHYHIPL, SLC7A8, PRMT8, CCDC87, MSC, WBP11, C8orf48, CACNA1I, CALR, SAMD10, DDHD2, TAF6, ALPK3, FTSJ1, DEAF1, FAM24B, BCR, RRAGA, GBA2, CDK8, PPP4R4, ASIC2, KCTD13, BAIAP3, UBE2H, KAZALD1, MRPS16, DLG3, MARCHF9, TAMALIN, RAD23A, OSGIN2, EIF3C, TUBA1B, PLEKHA5, LRRC4C, ZNF426, FARSA, TUSC1, NOMO1, NXPH4, MMP15, FBXW8, ALG12, GLT1D1, BLTP3B, PDK2, TVP23A, PYGB, DENND6B, SMIM10L2A, ZNF263, DGKE, PUS1, VPS37A, LPIN2, UBE3C, GPX2, TBC1D13, PJA1, RPS6KA5, BMAL1, LYLDT1, HDHD2, XPNPEP2, FAM86B2, DENND5B, SEMA6B, KNSTRN, BEX5, PNMA6A, CHRM5, NUDT15, TIGD3, HSPA14, MAN1B1, FAM174B, USP11, SIRPA, PITPNM1, DYRK1B, GPR158, SAFB, ZNF519, ARF3, HECTD4, TUNAR, UBE2Z, PPP6R1, HEXIM2, PDCD11, TMEM266, HSP90AA1, PCBP3, DRG1, GCHFR, CDK20, PITPNM3, ULK3, SULT1A1, KCNB1, FAR2, PLA2G15, TNFRSF11A, BBC3, RMC1, ARHGEF9, TTC7B, CIPC, LRRC56, PATE2, TMTC1, CES5A, REX1BD, RTN3, CCDC183, GALNT8, GNAS, CPNE6, PITRM1, ITPKA, CYSRT1, RBFA, OTUD5, DRD2, TCEAL1, LIPC, KRT18, ATP6V0A1, TRAPPC6B, RTL1, PLEKHA8, WNT11, MAPK8IP2, PI4KA, SPTBN2, CITED1, RERG, POMT1, ACVR1B, ACYP1, SOCS7, METTL15, HRK
Column: elife-70779-fig8-data2.xlsx-Raw_enrichment_results-Unnamed_31
Caption: of the adjusted p-value of each term. See also Figure 8—source data 1 and **Figure 8—source data 2**  Enrichment results of the genes in the consensus module (colored ‘turquoise’)

Paper: PMC9005191 (part 3 of 167)
